Paper: PMC6481796
Source: Rummagene, which extracts columns of genes from supplementary tables. Genes are given as human symbols even where the study used another organism, and not in the table's order.

Column: pone.0215154.s003.xlsx-S3_1_BCL_significant_variants-Gene_Symbol
Caption: excluding known population variants retrieved from dbSNP, 11 novel SNVs were identified (Fig 3; **S3 Table**)  List of significantly associated SNVs from case-control association.S3 Table contains two worksheets organized as follow: S3.1 Significantly associated SNVs on BCL versus controls; S3.2 Significantly associated SNVs on DLBCL versus controls. Columns A-C: Dog variant ID and its position on CanFam3.1 genome. Column D: Minor allele. Column E: Major allele. Column F: allele frequency. Column G: beta estimates. Column H: standard errors for beta. Column I: remle estimates for lambda. Columns J, K: nominal p-value from Wald test and BH adjusted p-value. Columns L, M: Dog ENSEMBL gene ID and gene symbol, Column N: ANNOVAR and VEP variant annotation, Column O: dbSNP variant ID.(XLSX)  Click here for additional data file
Genes (32): SAMM50, PARVG, RFX5, DGKQ, UBE4A, PGM1, PHACTR2, SIDT2, CNN3, KIAA0930, DYNC1I2, PSAT1, WDR25, MYBBP1A, ZPR1, FAM78A, CD22, PIH1D1, MRPL18, PRPSAP2, ARHGAP25, EZR, DDX23, PGD, MTFR1L, DTX3, PPCS, UBXN4, RPN1, ZNF787, ARG1, CD44

Column: pone.0215154.s003.xlsx-S3_2_DLBCL_significant_variants-Gene_Symbol
Genes (32): SIDT2, DGKQ, PIH1D1, CD22, TSHZ2, MAN1A1, UBE4A, DDX23, DYNC1I2, CD44, WDR25, ZNF787, FAM78A, HSD17B4, ARG1, PPCS, MRPL18, MYBBP1A, DTX3, PRPSAP2, RFX5, RPN1, EZR, PGD, PSAT1, B3GNT2, TTF2, SHKBP1, NAGK, UBXN4, TRIM65, ARHGAP25
